Paper: PMC4945746
Source: Rummagene, which extracts columns of genes from supplementary tables. Genes are given as human symbols even where the study used another organism, and not in the table's order.

Column: oncsis201622x4.docx-1-Name
Caption: Click here for additional data file
Genes (5): ATAD2, E2F2, ERO1A, G3BP2, GAPDH
